Paper: PMC6839193
Gene lists read by software from the paper's tables and supplementary files (Rummagene). Names were converted to human gene symbols, whatever the organism studied; row order is not kept.

Column: 12014_2019_Article_9259.nxml--Gene_name
Caption: spliceosome (P = 0.0046), asthma (P = 0.0112), Fc gamma R-mediated phagocytosis (P = 0.01**3**)  Proteins involved in transcriptional misregulation in cancerITGAMAZU1H3F3B–VH6DJIGH@HIST2H3PS2MPOELA2CEBPEMMP9HIST1H2BHIGHDHIST1H2BOUTYDEFA3PML
Genes (13): H3-7 UTY MPO DEFA3 PML ITGAM AZU1 H3-3B CEBPE MMP9 H2BC17 H2BC9 ELANE
